Paper: PMC6345028 (part 3 of 12)
Source: Rummagene, which extracts columns of genes from supplementary tables. Genes are given as human symbols even where the study used another organism, and not in the table's order.

Column: 13073_2019_615_MOESM7_ESM.xlsx-Cluster_2-Gene
Caption: between hFK and organoid nephron cell types (Table 2, Fig. 3e, f, Additional files **7**)  Combined nephron conserved markers. Combined nephron cluster markers and associated GO terms. (XLSX 673 kb)
Genes (1070): EIF2S1, TSC22D3, SYNGR2, PDGFC, ALDOA, ALG8, IDH2, COX6A1, CTNNB1, ID2, BACH1, IGF2BP1, DCTPP1, CAST, NEK1, FUS, FYN, SRP72, SPCS3, HNRNPA0, TAGLN2, CTNNAL1, ADISSP, ACTL6A, PUM3, NT5C3B, POGLUT1, DPH7, C1GALT1, TMEM123, SOX4, TP53I3, ZNF608, NCKAP1, HNRNPAB, HAGH, POLR1D, HELLS, KNOP1, ATP13A3, MYL12B, NFAT5, MSMO1, PFDN4, TRIM2, ACTG1, MACF1, DEPDC1B, PMVK, EIF5A, SH3RF1, PDS5B, CHEK1, DNAJC3, PNPLA4, EIF4EBP1, FGF10, IGFBP7, UGCG, RPLP1, CLCN5, MAP3K7, GMNN, COX5B, CSTF2T, CCN2, RNF181, HMGCS1, POLR1F, MPC2, PAICS, UMPS, RAN, SMIM30, TPX2, YBX1, COX7B, UBB, BEX1, CC2D2A, RASL11B, COL9A2, TPP2, LAMTOR2, NAA38, CBR4, SSBP1, YIPF6, BIRC5, ZNF428, IMP4, AFDN, NIPSNAP1, G6PD, THY1, TIMP1, FAM3C, SPINT2, IGF1R, HLA-A, DPP4, CUL5, SNX3, TIMP3, PMP22, DUSP1, MANF, HEXA, JUND, TMEM42, GSTO1, MRPL34, YBEY, ANXA6, USP46, PALLD, SLIT2, PTBP2, EIF1AX, AJUBA, BTG2, AHCY, MLH1, GPC6, MT-CO2, HEY1, BRCA2, ANKRD36, DPYSL2, ARID5B, ATAD5, FAT1, FAM174A, HMGCR, CCDC66, IFITM3, PPDPF, PPP1R15A, LAMA4, EZR, RBFOX2, EPRS1, ENO1, CDCA5, PTP4A1, AASS, CDH11, SOD2, CENPH, STAT3, SKIC8, HMGXB4, ARPC3, CD151, PCLAF, XPO1, CD9, EIF4EBP2, CDCA7, ING4, TOMM22, LRRC40, ADH5, FXYD2, TXN, BTG1, ABCE1, DNMT1, C22orf39, GSTM3, FARP1, OSR1, CREM, CSNK1E, BAZ1A, CXADR, NSD2, CKAP5, TNFRSF19, PCOLCE, MIEN1, SLC25A6, CNN3, CDC6, RPS8, RTKN, BKGD, RND3, ACTN4, KIF20B, PFKL, FERMT2, RPS24, ABCD3, STX7, BMPER, PAX8, CDC123, HNRNPR, MPV17, GSTP1, SYNE2, DRAP1, DTYMK, RPP38, ZNF253, SEL1L, MLLT11, PARD6B, BCAM, IARS1, SYPL1, AHSA1, CDK2AP2, COTL1, MEIS1, ADAM10, POLR2A, ARL4C, RNASEH2A, RRM2, TMEM97, TMEM14B, NOP10, GFRA1, RPS29, RFC3, PRMT6, ZNF148, GSK3B, RAB2A, GMPR2, ATF7IP2, CHCHD3, SIX2, RPL7A, RPL30, ZNF277, TMEM107, UBA1, SESN3, ATOX1, LZIC, HSP90B1, ETFA, KDELR1, CBR1, ETFB, HMGN3, GPX1, HSPA4, CLTC, ATP5MC1, GRIN2A, HOXB7, MEIS2, ARMH4, ILK, CRABP2, PCP4, MRPS25, SMS, GINM1, SEPTIN6, MGMT, OLFML3, CLTA, GADD45A, DR1, BAZ1B, HSPD1, CNTNAP2, B2M, NUCKS1, CEP78, CDH7, BCAP31, DDX56, LRPAP1, TMEM100, NDUFC1, TPI1, HSPE1, KIF12, COL4A1, TIMM9, SHISA3, EMX2, ARHGAP29, RGS10, RCOR3, UCHL3, SLC8A1, DUSP23, RSRC1, ANKRD11, RAC1, MYO1E, DBI, FAT3, RPL8, ALDH9A1, ANXA11, HOXC10, RPL12, SGO1, GPATCH4, KRT18, FKBP7, ADAMTS9, CPNE3, MOXD1, RRM1, TOMM70, RPL36A, PLEKHA5, UCK1, EIF3F, SRGAP3, MT-ATP6, ESCO1, EBAG9, JAG1, PUM1, RPA1, PSMA3, ARPC1B, TOM1L1, ARHGEF28, CCN1, PPIL3, EFNB1, RPL35A, EEF2, PLPP1, PRC1, COL4A2, ARL6IP4, ALCAM, NDUFAF4, HOXA7, DST, ERP29, EIF4G1, ASPH, RPN1, ACTR3, PRPF38A, TOP2A, XRCC5, ANKRD26, MKKS, PDHA1, GSTK1, PBK, CD2AP, CLU, MIMS1, MYO6, COL2A1, ZFAND2B, CYSTM1, MGST2, PRIM1, AHNAK, PRSS23, COL3A1, SIX1, DNPH1, ZNF90, PLOD2, SLC37A4, RPP30, PCDH18, ARHGEF2, BCL2L12, RHOC, RNF20, UBE2E2, ANXA2, CD164, GLIPR2, CLDN3, CLDN7, KLF6, DCAF13, GSTO2, TMEM179B, METAP2, SUMF1, ENOPH1, SNX5, DHX16, MAD1L1, HAUS1, NCAM1, CDKN1B, CLSPN, RAB3IP, RNF5, TMEM126A, MYL9, PAWR, CCDC25, AHCYL1, EYA1, IGSF8, DCAF8, DSTN, PIGS, BAZ2B, NOP58, PRDX4, CHRNA1, PSAT1, NEDD4L, NNAT, E2F4, ERG28, ACAT1, GAR1, SNCA, XRN2, SFT2D2, MT-ND1, BYSL, ITM2B, PHACTR4, EEF1B2, UBXN4, MRPS11, RPL13A, ETFRF1, COPS2, OGT, SLC38A1, POLD2, ZFAND2A, MCM3, CRYL1, ARHGAP18, RBBP4, H2AZ2, CBY1, DTD1, CDH6, PLEKHA1, RBM47, S100A11, RCC1, ABHD14B, PHF3, PRKDC, KRT19, ATP5F1E, NR2F2, HDLBP, MT-CYB, ATRAID, ATP2C1, BRCA1, ITM2A, MTIF3, CENPU, RBBP8, UBE2E3, COL1A1, COMT, DDIT4, RUVBL1, CRIM1, SPINT1, PRDX6, TMED4, GART, SQSTM1, CBX5, SKIC3, CAPN2, SEC13, IL17RD, EPC1, MCM4, RHOBTB3, SMC3, EIF3M, SOD1, PCBP4, CCND2, TCF4, LAPTM4A, POLD3, SPTLC2, IPO5, LBX2, CEP162, UNC5B, RAB13, GTF3A, ITGA6, GMDS, RPS4X, TMEM59, RPLP2, C14orf119, FRMD4B, MRPL3, LUZP1, ATP1B3, NFIA, CENPE, TPM4, UQCR11, SFT2D1, MAP4K5, BIRC2, GORASP2, COL1A2, ATP6V1A, DHFR, ATG12, ERGIC1, ROBO2, NRP2, PDLIM4, PHLDA1, GATA3, UXS1, MOCS2, PSENEN, PGF, SLIRP, BTG3, PNKD, PTN, DCTD, UBE2C, PHGDH, S100A10, CTTNBP2NL, CRYZ, PLTP, C5orf15, ASAH1, TCIM, MAST4, CLDN5, NDUFV3, DDAH2, DBN1, RPS15, CD47, PXDN, RPL39L, HARS1, PRELID1, ANAPC7, NSD3, RPL18A, MECOM, SHMT1, TUBB, TPGS2, SMC4, ADAMTS1, NDUFAF6, TNPO1, HMGA2, RBMX, TM9SF2, CD99, TPD52L2, EPS8, TRAPPC6A, PODXL, RAD23A, DNAJC2, ABLIM1, ZEB2, AZI2, POLR1C, JUN, MAGI1, KPNB1, RPL13, HOOK1, TSPAN4, SMC2, LSM10, MPHOSPH6, AMOTL2, RPL5, TMEM141, THSD7A, SPAG16, AIFM1, SYTL2, LIMCH1, SCP2, RAB11B, NOTCH2, HNRNPA1, GSPT1, FBN2, MTRES1, SRI, BST2, ERBIN, TSR1, C3orf52, PLA2G12A, HOXC8, WWTR1, NREP, MEST, EEF1D, RPS11, TJP1, IGF2BP3, NIPSNAP2, HMCN1, ZDHHC12, STMN1, CDK1, MT-ND6, ITPRID2, LDHB, FADS2, GNAI1, CENPK, SMIM19, CDS1, CIAO2A, MRPL11, ETHE1, PON2, SDC4, MT-ND3, RPL3, KIF15, EYA3, TPM1, NUSAP1, RNASEH2C, DUSP3, ANXA4, BABAM1, EZH2, UBE2T, PTGES3, CTTNBP2, FARSB, ATP5IF1, USP1, CCT2, WSB1, PHB2, MDK, SLC25A5, GYPC, CALM2, FREM1, MSRB1, SS18L2, SEC11C, OBI1, TERF1, WLS, ABRACL, PPP4C, C1QTNF3, RPSA, CTSL, RPS27A, EPB41L2, TRPM3, GGH, THG1L, PAX2, TOLLIP, GUCY1B1, SRSF7, IGF2, EIF2S2, NUP107, DDT, FRAS1, ID4, TRMT10C, NEDD8, COMMD8, GUCY1A1, ATP2B1, NSUN5, DNAJC19, BEX2, PDZD11, FKBP3, CALM1, HLA-DMB, HSDL2, VPS13C, EXOC7, NIF3L1, HMGA1, CNIH1, FKBP2, FAM171A1, MAD2L1, TIMM44, CKAP2, TMEM192, AIF1L, TCEA1, SRGAP1, UBE2L6, USP53, MAP2, CD81, TMEM80, MT-CO3, PPP1R16A, ANKRD36C, TMEM106C, SYNE1, CAMTA1, TYMS, PWWP2A, NDUFA11, TPD52, DCDC2, ARHGAP5, SMARCC1, IRS2, NME1, CDK6, MTCH2, UQCR10, SDCBP, GULP1, STMP1, PSMA2, CENPM, CTSB, PPM1G, COL6A1, ID1, PPP1R18, RRS1, MKRN1, LIMA1, NRIP1, POLR3D, ZWINT, CSRP2, COL18A1, MAP3K1, RANBP1, ZCCHC17, CLIC1, SYS1, CHN1, NHP2, MTR, LIG1, PATJ, PSMD2, TNS3, ID3, NHERF1, RPL14, GTF2H5, ARGLU1, ATP6V1E1, WFDC2, FOXP1, CRISPLD1, FBXO17, DYNC2I1, SEC31A, FHIT, RAD51C, LBH, WBP2, EI24, EPS8L2, CACYBP, S100A16, RPL31, SERPINE2, PBX1, IFT57, ZBTB44, EIF4A2, CTDSP1, ZSWIM7, MRPL15, MYH10, IER2, NOPCHAP1, ETV1, KTN1, ATAD2, GNL2, TUBA1A, DACH2, RPL21, ARMCX3, CIRBP, IPO9, WDR70, NR2F1, PDGFA, NKAIN3, TCERG1, PRR13, PTPN13, HMGB2, CYBA, FZD7, GTSE1, ISCU, PTBP3, NECTIN2, VDAC1, SEC14L1, ANP32E, DDX24, KRT8, RICTOR, C2orf69, RHEB, HOOK2, ZNF503, LTBP4, XRCC6, IVNS1ABP, NET1, MYH9, PCNA, TPP1, COX8A, NOP16, MLF1, CNDP2, FBXO9, RTN4, ZNF521, ATP1B1, SCG5, TMEM258, NAB2, GPCPD1, PFN1, PPP2R5C, CALM3, ATP5MK, FOXN3, SH3BGRL3, CDKAL1, LMBRD1, SURF2, ASPM, PHF23, MRPL37, PLPP3, SLC3A2, HACD2, MAPK10, CCNI, PHPT1, BOLA3, SQLE, MACIR, MMS22L, RBP1, NUF2, SERBP1, WT1, AK3, HSD17B10, SMIM24, CDC42EP1, NEDD9, OLFM3, ARHGAP24, COA3, HEXB, CRYAB, SRSF5, YARS2, SRP14, PALS1, ZC3HC1, LRATD1, RERE, SAT1, HADH, RTKN2, DAG1, VRK1, EGR1, TSTD1, METTL9, EFNB2, FXYD6, SELENOK, RABAC1, TRUB2, FAM111B, GTF3C6, MAD2L2, MAPRE1, LPP, DKC1, CIAO1, KPNA2, STARD7, RPL4, CISD1, CITED1, HNRNPA3, PTTG1, RPL34, CCDC198, CCNB2, MT-ND2, MAT2A, RNASEH1, SF3B3, ATP6V1F, SART3, SFRP2, PSMD11, CCDC80, C12orf75, RSPO3, ARHGEF12, PSMG4, GPN3, ORC6, LAMC1, COX7C, FIS1, TIMELESS, ERBB4, EIF3A, SPATS2L, RAD51AP1, DMAC1, RPS14, EEF1E1, TGS1, CEP95, RASSF7, RAB11FIP2, PERP, CORO1C, KLK6, TCP1, TMED5, ERI3, NFATC3, HMGN5, AIG1, VAMP8, NBAS, TGOLN2, ARF3, CLSTN3, HSP90AB1, RPLP0, MTHFD1, NTRK2, KCTD20, ITGA8, CBLB, SLAIN2, ANP32B, HILPDA, KGD4, TRAM1, FDPS, POP5, CENPF, PAFAH1B1, MYC, IMPDH2, APLP2, AURKB, ZNF195, TEAD1, SENP2, PCBD1, DNAJC9, FOXC1, AGRN, SMIM20, UACA, MYEF2, EMID1, SVIP, STX16, SIGIRR, RPL6, GUK1, NPC2, TAGLN, RPL23A, NUDT15, BID, PPP2R5E, COX20, CCDC91, RPS26, RNF13, DPP3, CCNB1, CST3, COL21A1, KDM2B, IMMP1L, SYT1, CMAS, H2BC21, CLDN4, AGTRAP, TMOD3, SLK, CCND1, E2F3, GLRX, LDHA, RPL10, EID1, FEN1, JPT2, PDLIM2, CHMP1B, NUDT9, CNN2, C11orf58, HYCC2, DZIP1, TMEM14C, MT-CO1, ATIC, MT-ND4, LBR, RPL24, EPB41L5, ETV5, MT-ND5, XRCC2, NDUFA3, MZT1, HIPK2, PPIL1, MKI67, FBL, MAGOHB, LRRC59, ATP1A1, TK1, ITM2C, AHI1, MEOX1, GUF1, EMC6, OLA1

Column: 13073_2019_615_MOESM7_ESM.xlsx-Cluster_2-ENSEMBL
Caption: between hFK and organoid nephron cell types (Table 2, Fig. 3e, f, Additional files **7**)  Combined nephron conserved markers. Combined nephron cluster markers and associated GO terms. (XLSX 673 kb)
Genes (1058): HNRNPAB, PARD6B, RRM1, GFRA1, ERGIC1, ZNF253, HSDL2, ITGA8, HNRNPR, ETV1, TCF4, DNMT1, GMPR2, NDUFA3, RCC1, CLDN7, DDT, ANKRD26, MOCS2, MEIS1, SLAIN2, CPNE3, SMC4, SPINT1, TPM1, MAP3K1, ANXA4, PIGS, TGOLN2, DPP4, ID2, EIF4EBP1, NKAIN3, SPATS2L, ISCU, SRSF7, RPL13, KDELR1, WFDC2, ARGLU1, PCP4, DEPDC1B, NOTCH2, TCP1, SFRP2, ADH5, RSRC1, BTG3, C11orf58, ITM2C, SENP2, TMEM14B, CUL5, FKBP7, ARHGAP24, SCG5, RPP38, STMN1, FADS2, OBI1, SRGAP3, NSUN5, DPP3, MPV17, AMOTL2, ATP6V1E1, ARHGAP5, MTRES1, BAZ2B, S100A10, MAP4K5, C1GALT1, PRR13, IGF2BP3, NET1, NIPSNAP1, PHLDA1, IMPDH2, MACF1, HSPD1, RPL39L, CALM3, FBXO17, DNAJC19, COL2A1, FOXP1, KIF12, NOP58, COX7C, ZNF195, NAA38, ASAH1, CD9, PPP2R5E, TOM1L1, ZNF148, FBL, KRT8, PHF3, CDH11, SLIRP, CENPE, IGFBP7, RPS4X, PAWR, CCDC80, ADAM10, CCDC66, PAICS, OSR1, CTNNB1, IGSF8, RPS11, PDLIM2, GGH, SUMF1, CDC6, MYO6, ZC3HC1, CSNK1E, RTKN2, CHMP1B, CD99, H2AZ2, SLC25A5, BEX2, LIMA1, GPX1, TYMS, ARMCX3, TM9SF2, PTP4A1, TRAM1, SEC14L1, ZBTB44, MTCH2, PRELID1, RPLP1, GAR1, TMEM97, MAGI1, AIFM1, DDX56, SRP72, TRPM3, ITM2A, EEF1E1, CTSL, MAP2, RNF5, EIF1AX, SKIC8, GINM1, OLFM3, PAX2, HACD2, FOXC1, NPC2, PCLAF, DST, ZCCHC17, SLC37A4, RAD51C, OLFML3, KNOP1, CCND1, FRAS1, CCNB1, YIPF6, TMEM179B, EMX2, COL6A1, CRYZ, TMEM42, CORO1C, CIAO2A, SLC25A6, CSRP2, MRPS25, EXOC7, DCAF8, PPP1R16A, CHCHD3, MYC, ATAD2, CCN2, MEIS2, CCDC25, BAZ1B, HMGCS1, BIRC2, AHI1, MKI67, DCTD, COX20, CLTA, BOLA3, TP53I3, NECTIN2, COL21A1, TIMM9, WDR70, AHNAK, CDH6, DSTN, FAT1, SURF2, RNF20, FIS1, FEN1, PHB2, SYTL2, YARS2, TMEM14C, RBMX, DUSP1, RPL34, TOLLIP, MIMS1, BTG2, SRI, BTG1, PRIM1, MPHOSPH6, ASPM, RGS10, RPL18A, LBX2, RPL4, CLDN4, TMOD3, ARL6IP4, TSTD1, GRIN2A, SLK, BAZ1A, DDIT4, RPP30, ITPRID2, EIF4A2, EEF1B2, THY1, ACTG1, CTSB, ASPH, APLP2, OLA1, MYO1E, RPL31, GSTP1, TPP2, FKBP3, ANXA6, FAT3, CACYBP, ZNF90, ATP2C1, RAB2A, SNX3, PLPP3, TMED4, EIF3A, MYEF2, UCK1, IGF1R, CDH7, HMGXB4, PLA2G12A, RPLP0, IPO9, CALM2, GUCY1A1, POP5, GSPT1, SRSF5, KLF6, GUCY1B1, TPGS2, ING4, NEK1, CDS1, POLR3D, NOP10, EZH2, NDUFC1, NUSAP1, ATP1B3, COL4A2, DCDC2, DTD1, TSR1, TERF1, KPNA2, SELENOK, PRMT6, DMAC1, ATP1B1, CLSPN, COX7B, RPLP2, RPS8, RPL30, PWWP2A, TEAD1, UBXN4, RAC1, E2F4, FARSB, AGTRAP, PBX1, CCND2, ERP29, COX6A1, BKGD, CDKN1B, CYBA, RPS29, TUBA1A, LBR, ACTN4, MECOM, EYA1, ETV5, CXADR, CKAP2, SCP2, JUN, MAT2A, EYA3, LAMC1, DR1, TCERG1, PPP4C, SYPL1, ADAMTS1, STX16, GORASP2, NHP2, HMGCR, EZR, ANAPC7, SEL1L, HSPA4, SOX4, DBI, NIF3L1, LDHB, STMP1, ATF7IP2, BCL2L12, MZT1, CLDN3, GUK1, DUSP3, GMDS, NFATC3, SEPTIN6, EBAG9, NOP16, RPS26, RAB11FIP2, RBP1, HOXA7, CEP162, EPRS1, LRRC40, SMS, SDC4, GPN3, RAD23A, AGRN, PMVK, CDC123, RBBP8, ABCD3, PCBP4, BCAM, MYH9, ARID5B, TIMM44, RSPO3, HLA-A, KIF20B, PAFAH1B1, ATP2B1, PNPLA4, CCT2, RBBP4, COL1A2, RPL35A, AHCY, HMGB2, MAST4, IDH2, VPS13C, S100A16, GUF1, CNTNAP2, TCEA1, SSBP1, AASS, PCBD1, FAM3C, MSRB1, ARL4C, ERI3, SFT2D1, LPP, TRMT10C, DKC1, TMEM192, PTN, XRCC2, NSD2, FKBP2, ALCAM, CREM, NDUFAF6, IGF2BP1, C3orf52, KCTD20, BIRC5, GSK3B, ARHGAP29, HYCC2, PPP1R15A, RPS15, SKIC3, UBA1, MMS22L, UXS1, ORC6, DHFR, RPL3, STARD7, CLIC1, ARMH4, CRIM1, MLF1, SNCA, ZFAND2B, RPL23A, RPL14, DBN1, GPATCH4, ARPC1B, PCDH18, ANXA11, RNF13, RABAC1, TUBB, ZSWIM7, HLA-DMB, SMARCC1, SNX5, JAG1, MTR, DUSP23, LIG1, SLC3A2, LMBRD1, IFT57, PRDX6, GSTO1, CD2AP, GSTK1, PRKDC, ZDHHC12, IL17RD, CDCA7, C12orf75, ATAD5, AIF1L, CD81, SPAG16, WLS, AJUBA, MRPL34, BEX1, MRPL37, NDUFAF4, ALDOA, RNASEH2A, BYSL, SS18L2, ADAMTS9, EPS8, BACH1, EMC6, SDCBP, EID1, XRCC5, RRS1, UNC5B, TPD52L2, SQSTM1, CRISPLD1, UMPS, CST3, RAB11B, EGR1, PSMA3, UGCG, JPT2, CRYL1, MACIR, NRP2, PTBP2, SF3B3, SH3BGRL3, DDX24, EI24, MSMO1, SQLE, GLRX, EPS8L2, ZNF503, CAMTA1, WSB1, HNRNPA1, CBY1, CISD1, FAM111B, BID, CITED1, RASL11B, ETHE1, TPI1, AZI2, NAB2, USP46, ATP5MK, STAT3, DNPH1, XRN2, PLPP1, CNN3, SMIM20, HEXB, ABCE1, DDAH2, EIF5A, ZNF608, ILK, PDZD11, MAD2L1, PDGFC, NME1, FXYD6, HOXB7, FAM171A1, EEF1D, ALDH9A1, DCAF13, DNAJC3, NREP, PPP2R5C, FARP1, GTF3A, COX8A, PRC1, ZNF521, HOOK1, RTN4, DTYMK, EIF3F, TNS3, LZIC, THSD7A, NFIA, CDC42EP1, COTL1, RAD51AP1, CC2D2A, ARHGEF28, C1QTNF3, MKRN1, CENPU, MYH10, ANKRD11, AIG1, SH3RF1, PDS5B, NRIP1, ROBO2, ARHGEF12, HOOK2, RND3, TIMP3, ESCO1, SART3, NUCKS1, CRYAB, GART, ENO1, COMT, NEDD4L, VDAC1, ITM2B, WWTR1, RTKN, IPO5, RRM2, SVIP, MYL9, FBN2, ERBIN, IRS2, RERE, ZNF428, TPD52, COL4A1, IFITM3, FZD7, TOP2A, MEST, ATG12, ATOX1, RPA1, PPDPF, PGF, CNIH1, ATRAID, BABAM1, GATA3, CSTF2T, ETFB, TIMP1, BST2, HSP90AB1, SPTLC2, AURKB, TPX2, SEC31A, VAMP8, ANKRD36C, PUM1, TNFRSF19, PLEKHA1, XRCC6, RCOR3, SLC8A1, PDLIM4, LAPTM4A, RPL12, IMMP1L, ZWINT, NUP107, ARHGAP18, PTTG1, ABLIM1, FGF10, RPL24, POLR1C, SLIT2, ADISSP, ANP32B, AFDN, PLEKHA5, RPS24, RUVBL1, DYNC2I1, DHX16, YBX1, RPL7A, BCAP31, HDLBP, NEDD9, HMGN3, RPL6, HMCN1, COMMD8, FREM1, PSMD2, CTTNBP2, RHOBTB3, PRDX4, BRCA2, SHISA3, POLR1D, TOMM22, METTL9, CMAS, CD164, PFN1, RHOC, DPH7, CTNNAL1, FXYD2, FAM174A, RBM47, CCDC198, MAPK10, HMGA2, GSTO2, TMEM80, EIF4G1, PHF23, RPL8, PFKL, PCNA, NUDT9, ETFRF1, NDUFA11, FYN, MEOX1, TPM4, CBR1, ALG8, TMED5, PTBP3, FUS, DZIP1, PERP, RPL5, TMEM123, TGS1, SHMT1, CENPM, RPL36A, SMC3, PRSS23, MDK, G6PD, ERBB4, LTBP4, SESN3, ID4, NSD3, EIF3M, SIX1, PALLD, CLSTN3, MAP3K7, CDCA5, FHIT, CENPK, PTGES3, HMGA1, IMP4, GNAI1, RNF181, KLK6, TSPAN4, EIF4EBP2, PHACTR4, RPS27A, MYL12B, MAD1L1, HSD17B10, SPCS3, MTIF3, PON2, ANXA2, ATP5IF1, RPL10, NDUFV3, EIF2S2, RPSA, MANF, FBXO9, NIPSNAP2, KRT19, SFT2D2, PNKD, ZEB2, KTN1, EPC1, PBK, MOXD1, OGT, TMEM100, NFAT5, ATIC, CENPF, CNDP2, SGO1, HADH, RAN, C14orf119, HNRNPA0, CHRNA1, SRP14, CAPN2, IVNS1ABP, LAMA4, SMIM19, METAP2, XPO1, PLOD2, ID1, NR2F2, CHEK1, HAUS1, GYPC, TRUB2, CBX5, CLCN5, YBEY, COL9A2, UBE2E3, USP1, TAGLN, EFNB1, UBE2T, DAG1, MPC2, IARS1, CAST, TXN, CRABP2, ARPC3, MRPL15, C22orf39, DCTPP1, ITGA6, UQCR10, ATP6V1A, MTHFD1, SEC13, PHPT1, CHN1, PDGFA, GADD45A, GPCPD1, CD151, RPN1, SMIM30, ARHGEF2, ATP6V1F, MKKS, COPS2, RASSF7, ARF3, TPP1, PRPF38A, ERG28, SAT1, MRPL11, MAD2L2, TMEM126A, SIX2, RICTOR, ACAT1, LUZP1, SPINT2, AK3, EIF2S1, PATJ, HAGH, GNL2, SYS1, FERMT2, PAX8, KPNB1, MLLT11, CIAO1, MGMT, HEXA, UBE2L6, HARS1, PPM1G, NHERF1, HOXC8, COL3A1, HMGN5, CD47, PSMA2, UBB, PPP1R18, THG1L, POLR2A, STX7, GPC6, PTPN13, SMC2, HOXC10, TMEM106C, FDPS, EMID1, UCHL3, RFC3, ATP13A3, TIMELESS, CLDN5, CCDC91, TMEM107, ABHD14B, BRCA1, CLU, RANBP1, TSC22D3, DRAP1, IER2, PCOLCE, ZFAND2A, MIEN1, HILPDA, SYT1, B2M, CDK1, TOMM70, SYNGR2, MAGOHB, C2orf69, RAB13, HEY1, ETFA, PSENEN, NTRK2, CIRBP, CKAP5, FRMD4B, CCNI, USP53, NUDT15, SIGIRR, CDK2AP2, CYSTM1, H2BC21, VRK1, RPL21, ENOPH1, DPYSL2, ABRACL, TCIM, COX5B, NCKAP1, SYNE1, PSMD11, GSTM3, NT5C3B, MRPS11, CENPH, PLTP, UBE2C, UBE2E2, TRAPPC6A, EEF2, ANKRD36, EFNB2, LIMCH1, TMEM258, GTF3C6, CBR4, SERPINE2, CTTNBP2NL, PPIL3, EPB41L5, ATP5MC1, COA3, SOD1, TNPO1, ATP5F1E, GTF2H5, HELLS, ANP32E, PHGDH, LRATD1, LAMTOR2, LDHA, RHEB, WBP2, MRPL3, TAGLN2, MCM4, PALS1, GLIPR2, RNASEH1, NCAM1, PMP22, LRRC59, CCN1, POLR1F, LBH, MGST2, ACTL6A, C5orf15, JUND, S100A11, CDK6, RPL13A, ZNF277, BMPER, E2F3, DACH2, RPS14, LRPAP1, CTDSP1, CALM1, COL1A1, PUM3, SRGAP1, SYNE2, NEDD8, TK1, HNRNPA3, RNASEH2C, SEC11C, CEP95, KIF15, NOPCHAP1, DNAJC9, PDHA1, PSAT1, RBFOX2, SLC38A1, KGD4, COL18A1, FOXN3, AHSA1, TRIM2, MCM3, NR2F1, KDM2B, TMEM141, POGLUT1, SERBP1, CNN2, ACTR3, KRT18, HSP90B1, WT1, TJP1, DNAJC2, POLD2, CDKAL1, CBLB, PFDN4, GMNN, PODXL, SMIM24, EPB41L2, MLH1, PSMG4, ID3, NBAS, TMEM59, NUF2, CEP78, PPIL1, LSM10, CCNB2, CLTC, PXDN, RAB3IP, HSPE1, HIPK2, POLD3, ATP1A1, MAPRE1, UACA, GULP1, AHCYL1, NNAT, UQCR11, GTSE1, IGF2

Column: 13073_2019_615_MOESM7_ESM.xlsx-Cluster_3-Gene
Caption: between hFK and organoid nephron cell types (Table 2, Fig. 3e, f, Additional files **7**)  Combined nephron conserved markers. Combined nephron cluster markers and associated GO terms. (XLSX 673 kb)
Genes (367): PDGFD, EFNB2, CLDN1, MMD, CLU, EZR, ACBD5, MCEE, MCM4, JUNB, MAGI2, PITRM1, CIAO2A, STAT3, TNNT2, PSMB5, RASGEF1B, FAABTP, MRPS14, RPL6, GINS2, PAFAH1B3, SLF1, KIF13A, VAMP8, CLDN5, IFITM2, COPG1, NPHS2, CITED2, PDE6B, SETBP1, CDH6, RFTN1, ALG12, ARHGEF12, SULF1, HSPA5, JPT1, HSPD1, DHRS12, CCZ1B, MTSS1, FNBP1, SLC35F5, CWC27, UQCR10, KIRREL2, CTTNBP2, COA5, TUBA1A, IMPDH2, FBLN2, EFNB1, TPM1, HEPN1, C5orf15, SIGIRR, ARHGAP29, HOXC6, BIRC6, STMP1, APLP2, RPS12, PTPRO, PODXL, ITGA1, MT-ND5, POLD4, FASTKD3, PCBP2, ITIH5, LGALSL, GTF3C1, RPL27A, PRUNE2, TMEM38B, NASP, HMBS, ADAMTS1, NPHS1, AIG1, TPI1, RPS20, MTPN, MDK, DGCR2, MRPL11, REC8, PCNA, AIF1L, ATP5IF1, TUBB2B, PDE4DIP, NDUFA7, LDHA, SPARC, PRDX6, AIFM1, ANXA6, SLAIN2, SCYL1, BTF3, N4BP2L2, GUCY1B1, LURAP1L, ADI1, AQP3, SOX4, SLC38A10, BEX4, PSME2, ADGRG6, STX7, RND3, JAG1, RGS10, ZNF148, TET1, SAMD8, DPY19L3, BLOC1S1, PIERCE2, PTGR1, MCC, STON2, UBE2T, GOLM1, MXRA8, VAMP3, NPR1, MCM7, TMEM184C, FMC1, MAFB, SNAI2, UBL3, TMEM42, TMEM150C, MVB12A, EGR1, MORF4L1, DCTD, PARD6G, MARCKSL1, PRSS23, IMP3, RPUSD3, PLPP3, CRYAB, TCEAL7, FBXO21, OSR2, ATP1A1, MGRN1, PPP1R9A, VAMP5, CELSR2, CDS1, TPM2, PAG1, FAM114A1, CRABP2, ANXA5, DBI, GGH, TCF21, MGST2, PSME4, SLC48A1, RPL23, DTWD2, ITSN2, PIK3R4, FRMD4B, C17orf58, FOS, MAOA, XTBD1, UGCG, XRN1, BST2, NUSAP1, HS3ST3B1, USO1, ANKRD49, DDIT4, NRP2, SORL1, RPL38, TMEM97, IPO4, PRKCI, CHI3L1, TUBB6, REEP5, MCM3, EZH2, EPB41L5, DAG1, MT-ND4, SHQ1, CLTB, SORBS3, PCDH9, TSPAN12, CCND1, ZNRD2, PPP1R26, AIF1, SLC37A4, SRSF7, CRB2, KIF12, TRIM8, S100A16, NUDC, TSC22D3, GOLIM4, NDUFB2, CRIM1, THAP8, CTSL, BCAM, TESC, EXOSC7, ITGA3, WT1, CENPN, FBL, ITM2C, NID2, GPM6B, LIMCH1, CAVIN2, SLC16A1, CD200, SMS, SSR1, MYL12B, RCN1, FOXP1, SLC25A33, LEPROT, FRAS1, ALG13, GADD45A, CAV2, CCPG1, SQOR, NOL7, UNC5B, IL6R, DUSP23, IQGAP2, OLFM3, SCARB2, PLOD2, PAX8, CLSPN, CKS2, RFC2, HSP90B1, ANO6, PLEKHG3, RSF1, GGA2, AKAP12, CAPN5, LMNA, DCDC2, IL1R1, NHERF1, TUBB, SP2, IFT57, MFAP4, ATAD5, UCHL1, ADAMTS9, SYF2, SOST, PRRG1, ENTPD4, EIF1, MT-CO1, WIPI1, RAB11FIP1, SELENOF, FAM81B, PARP1, DSC2, PBX1, HNRNPF, VPS4B, FKBP3, KMO, AOPEP, RPL37, RUVBL2, DDX39A, CLPX, PDK3, WFDC2, SF3B6, FBXO9, CCND2, IPO8, MLH3, GULP1, SLC23A2, COA8, LARP4B, AACS, PTPN21, SPINT2, PRDX2, IGSF1, MAVS, PARD3B, MIF4GD, KLK6, PLEKHA5, LMO7, NONO, ENPEP, EMC10, EYA1, SLC30A6, CCDC18, MAPKAPK2, SYNPO, PLEKHA1, KTN1, CCN2, CELF2, ACTR3, HLA-E, TCF7L1, ZNF503, SDC2, SNCA, ZBTB10, FRMD3, PMP22, DAB2, PLA2R1, EFEMP1, UBE2L6, MKNK2, SIN3A, EMP2, EIF3M, IGFBP7, RETREG1, CAPN2, CLEC16A, WWC2, RPS4X, SUMF1, YPEL5, RPS21, AGRN, TMEM178A, PCLAF, BCAP31, UQCRFS1

Column: 13073_2019_615_MOESM7_ESM.xlsx-Cluster_3-ENSEMBL
Caption: between hFK and organoid nephron cell types (Table 2, Fig. 3e, f, Additional files **7**)  Combined nephron conserved markers. Combined nephron cluster markers and associated GO terms. (XLSX 673 kb)
Genes (365): PIERCE2, TSC22D3, TMEM97, NUSAP1, GGH, IGFBP7, MMD, RUVBL2, ZNF148, MYL12B, MCM4, TPM1, KIF12, PARP1, CD200, KMO, TRIM8, IL1R1, PRSS23, HMBS, CRB2, AOPEP, PLEKHA1, ZNF503, ATP5IF1, HLA-E, SELENOF, SDC2, FBXO21, SLC38A10, MCM7, MCC, CTSL, SLAIN2, RCN1, WIPI1, AIFM1, RGS10, REC8, FBLN2, IFITM2, RSF1, TMEM184C, KIF13A, PLOD2, PTGR1, PRUNE2, RAB11FIP1, PDE4DIP, NID2, UQCR10, MVB12A, CAV2, MFAP4, SOST, FBL, VAMP5, MAOA, FAM81B, ITGA3, EMP2, PDGFD, UQCRFS1, CLSPN, CLDN1, REEP5, SULF1, RPS21, WFDC2, PDE6B, PLA2R1, SP2, UBL3, GPM6B, HSP90B1, SAMD8, VAMP8, IFT57, OSR2, MTSS1, GULP1, COPG1, BCAP31, PDK3, PITRM1, SLC30A6, RPS4X, CKS2, SQOR, NONO, TCF21, DAG1, PCBP2, PCLAF, RPL38, STMP1, MAGI2, CWC27, MARCKSL1, AKAP12, DUSP23, ATAD5, NPR1, SORL1, LARP4B, DTWD2, FBXO9, RPL6, FASTKD3, CELF2, ITSN2, AQP3, BST2, PLEKHG3, PRDX6, BCAM, MCEE, SF3B6, RPL27A, PLEKHA5, ANO6, SPARC, TMEM38B, PARD6G, MAPKAPK2, DSC2, PAX8, CELSR2, RPS20, TESC, CDS1, UCHL1, SNCA, EIF1, SLC23A2, TNNT2, IMPDH2, AIG1, NDUFA7, TMEM42, MORF4L1, ARHGAP29, SCARB2, STON2, EIF3M, YPEL5, ADI1, TSPAN12, PLPP3, PODXL, VPS4B, ITIH5, TCEAL7, LGALSL, TUBB6, TUBA1A, DAB2, DBI, WWC2, NUDC, S100A16, CCND2, CCZ1B, PPP1R26, JPT1, XTBD1, ACBD5, FOS, TCF7L1, LMNA, EFEMP1, PRRG1, DHRS12, ENTPD4, LEPROT, NHERF1, TMEM150C, ZNRD2, ATP1A1, DPY19L3, C17orf58, RPL23, PBX1, SPINT2, JAG1, SNAI2, HEPN1, DCTD, MCM3, PRKCI, SYF2, PSME4, PAG1, GGA2, STX7, CLU, RPL37, SLC25A33, EMC10, WT1, MGRN1, DCDC2, ZBTB10, MTPN, CTTNBP2, TET1, USO1, CLTB, PTPRO, ALG13, SIGIRR, DDIT4, IPO8, PTPN21, FRAS1, MDK, NASP, IGSF1, MAFB, CLDN5, MLH3, EYA1, CDH6, SLC16A1, FNBP1, DGCR2, CRYAB, VAMP3, NPHS1, CCDC18, ITM2C, FAM114A1, NRP2, ITGA1, LIMCH1, EFNB2, THAP8, CRABP2, RFTN1, SSR1, BTF3, SLC48A1, HS3ST3B1, EZR, BLOC1S1, BEX4, PMP22, SCYL1, SRSF7, APLP2, SMS, RFC2, ANXA6, UBE2L6, EXOSC7, PARD3B, TPM2, CAPN5, AIF1, IL6R, RND3, ANXA5, ANKRD49, POLD4, SEPTIN2, CIAO2A, MRPS14, DDX39A, HOXC6, SETBP1, SLF1, STAT3, SORBS3, MGST2, PCNA, GADD45A, RPS12, SHQ1, PPP1R9A, TPI1, ADAMTS9, UBE2T, COA8, BIRC6, NOL7, FKBP3, PIK3R4, LURAP1L, FRMD4B, FMC1, SUMF1, MIF4GD, GINS2, MKNK2, JUNB, SLC37A4, NPHS2, EFNB1, LDHA, SLC35F5, EGR1, AGRN, CITED2, GUCY1B1, HSPD1, ALG12, OLFM3, PSME2, FAABTP, RETREG1, RPUSD3, NDUFB2, PSMB5, GOLM1, TUBB, CCPG1, MAVS, FRMD3, PCDH9, CENPN, CLEC16A, UNC5B, MRPL11, N4BP2L2, CCN2, C5orf15, IMP3, ADGRG6, MXRA8, ACTR3, EPB41L5, EZH2, GOLIM4, IQGAP2, KIRREL2, XRN1, TUBB2B, AACS, IPO4, KLK6, UGCG, GTF3C1, HSPA5, LMO7, CAVIN2, SIN3A, CHI3L1, CLPX, HNRNPF, CAPN2, CRIM1, SYNPO, ENPEP, AIF1L, ARHGEF12, FOXP1, KTN1, SOX4, CCND1, PAFAH1B3, PRDX2, COA5, RASGEF1B, ADAMTS1, TMEM178A

Column: 13073_2019_615_MOESM7_ESM.xlsx-Cluster_4-Gene
Caption: between hFK and organoid nephron cell types (Table 2, Fig. 3e, f, Additional files **7**)  Combined nephron conserved markers. Combined nephron cluster markers and associated GO terms. (XLSX 673 kb)
Genes (805): RACK1, SMIM8, RBM28, CENPU, SVIP, CAMKMT, NCOA2, GTSE1, KRT19, ATPAF2, TCF21, RPL37, ELF3, MTRES1, TJP2, RPS23, RPSA, GIPC1, ASPH, CSPP1, TMEM11, FOXJ1, DNAL4, UBB, CDC42SE1, TESMIN, LYPD6B, NUCB1, RPS4X, CRABP2, TRIM38, MSANTD4, STX3, CEP15, XRCC2, KRT8, TUBA1B, TMEM80, PRR14, YKT6, LIPA, PATZ1, CIAO2B, GINM1, COL9A1, EIF3F, TNFRSF12A, LCMT1, MRPS12, TOM1L1, SNX29, SLC8A1, COX4I1, APEH, VAMP2, SLC9D1, SERF2, EFNB1, RPS10, NAMPT, KATNA1, UROS, ATP6V0E1, JAG1, CTNNB1, RABL2A, TMEM41A, TMEM256, TUBB2B, RGL3, JPT1, CEBPD, TXN, RNF130, SUPT16H, UCHL1, ATP5F1E, TK1, HOXB3, SYNE4, GPRC5C, TBC1D9, RPL38, GADD45A, TYMS, POLR3D, GGH, CRB3, ARHGEF28, POLR1D, PGM2L1, CLDN3, RPL39, FAM169A, DCAF16, FTL, WDR73, PLTP, ORC6, GADD45B, COBLL1, SFRP2, FN1, RPL7, PPDPF, BEX1, NMRAL1, CINP, CCNB2, EIF3M, PRC1, CC2D2A, C21orf58, COX5A, FSCN1, DBI, ZC3HAV1, DCPH1, KDF1, PNP, SH3PXD2A, SMS, SNRNP27, GOT2, FILIP1L, OVOL1, METTL2A, RPL27A, ZNF385D, ARHGEF16, S100A4, TSPAN15, VCF1, RPS7, EMP3, ID3, AP1M2, SOD2, SPIN2B, BICC1, OPA1, SPINT1, FAR2, LDHB, TES, ZNF443, ALDH7A1, SH3RF1, DCP2, DSTN, ATG14, SMIM24, RPS29, RPL35, PRKAR1A, RPS6, SKP1, CST3, CA12, SPOCK2, SPP1, LRRFIP1, RIOK2, RPS12, NEFM, SCML1, ECH1, BTBD10, GPX1, RNF43, DCDC2, NEDD9, CCNB1IP1, EMD, HSPD1, RPLP0, ATP2B1, RPLP2, EPB41L2, BEX3, MTSS1, RPS18, COTL1, GNG11, ZNF799, COX16, LRIF1, IWS1, HOXA6, NCOA7, NREP, RPS15A, PTP4A1, RPL28, PCBD1, PDHX, PRDX6, VIM, RPL14, ZNF33A, NTRK2, UBAC2, CCDC32, PRKAB1, RAB11FIP2, NASP, DNAJB1, TMSB15A, RPL12, PROX1, HNRNPA2B1, SELENOT, MRPL54, NCAM1, C1orf210, PRPS2, EPCAM, VMA21, PRSS8, STXBP3, GLIS3, KCNJ15, PBK, HSPB1, ANXA2, QTRT2, COX5B, DNMT1, POLR1F, RAD51AP1, HS2ST1, BSG, CLN8, HOXB9, PON2, NET1, APH1A, GATA3, FANCA, PHGDH, GSTP1, RPS27, UTP14A, FIS1, LLGL2, TPMT, MAP3K1, NEK9, CBR1, ARL8B, SECISBP2, CLDN6, YBX1, HLA-A, HCCS, RPS8, RAB25, LTBP4, ETV5, NPNT, PODXL, SLC25A6, RPL32, COG1, VMP1, HOXB8, ICA1, ESRP1, FAM221A, ZNF33B, HES1, SYT1, IRS2, CDK1, RPS2, SLC35B4, NDUFC1, PCGF6, NCALD, ZFHX3, NDRG2, SERINC2, RPL37A, SORBS2, ACOT13, VPS26C, CAPG, RTKN, TPT1, CDC37L1, EMX2, EPHX2, HMGB3, IER3, FBN2, RHOT1, EEF1B2, SHMT1, BCL2L12, RASL11B, ABLIM1, LTA4H, MYL6B, KRAS, UHMK1, RIPK4, ETV1, RPS16, SLIT2, IGFBP7, TMEM213, ALDH1A1, RABL2B, SCIN, SDC2, GPR160, FTSJ3, HLA-C, UNC119, CBLB, CALM2, HSD17B7, NBAS, CENPW, CYS1, GOLIM4, ETV4, THSD7A, CNTLN, RDH11, TNFRSF11B, ATP10D, LIMCH1, KRABD5, MAP1B, CCDC198, ADGRF1, FADS1, DZIP1, TMSB4X, LRRC61, ACAA2, MLLT3, NOB1, ABRACL, PIK3C2A, RPS11, TPD52L1, TRIB2, GBE1, KLF6, AP5M1, GSTM4, SLC29A2, GLRX, BDH2, NIPSNAP3A, MIEN1, STOML2, SH3YL1, TCP1, RPS26, CNPPD1, EPB41, CDCA5, QSOX1, TCAF1, SLF1, MLF1, CTSH, HOXC6, N4BP2L2, BCL2L13, CPXM1, CSRP2, TSLIG3B, RPS28, LSM2, VAMP8, MRPS35, LDB2, DPEP1, MXD1, SLC12A2, EIF4E2, CENPH, STARD10, PRMT6, GNAQ, ARG2, HIPK2, HOXC10, DYM, GDE1, SEPTIN11, HOXB7, LUC7L3, TWF1, SEM1, RPL29, COX19, YWHAG, OCIAD2, NAA15, FKBP4, SLC2A11, MED29, YPEL2, PDLIM2, UBA52, LDAF1, TMEM258, RPL22, LAMB1, CALD1, CCDC88C, ARSD, NFXL1, HOXC8, GRB14, RPS19, RPL6, TKT, SAT1, RPS5, PRRG4, NAT9, RPL8, APRT, FEN1, MYO6, MPC1, FRA10AC1, SNTB2, HDHD3, RPS14, HOXB2, ADGRG2, BST2, OAT, TENT4B, BMS1, TMED3, CYB5A, MAP3K20, EID1, MECOM, GJA1, CLDN19, GGCT, FMN1, GLA, CRISPLD1, SPINT2, BRCC3, RPL23, DALRD3, ZCCHC17, RPF2, TMED4, GPI, METAP1, TIMP1, ACVR1B, PCLAF, RPL23A, BEX5, HOOK1, RBM47, GNB2, RPS25, ARL4C, PCNA, KIF9, LRATD1, CCND1, ANP32E, MBP, POC1B, GPRC5B, GTPBP8, DEK, VAMP5, BMP4, DNAJC24, ATP5IF1, TSC22D1, ZNF567, RGS4, TNNT1, ZNF627, TUBA1A, DCTD, CNN2, EFNA4, LMBRD1, ARHGAP8, TMEM179B, MTFR1, SERPINE2, MAGI1, PTBP3, MST1, TRIM24, SLC35F2, ANK3, SPARC, HPN, UTRN, THG1L, MAL, BTG1, ULK3, AKR1B1, MFHAS1, MTCH2, NUAK2, ANXA11, CRYL1, CLDN7, MID1, CDK7, TBC1D1, MAN2A1, RDH10, RPLP1, CLCN5, RPL7A, ZNF581, E2F4, RPL26, RPL3, NUDT11, SIM1, RPS13, SESTD1, CLDN4, SCUBE3, AGPAT2, ASL, WT1, BPGM, LSAMP, PLEKHA1, TMEM231, TOMM7, NPM1, CYCS, PLA2G12A, HOXA10, SMIM30, PMAIP1, NIPSNAP1, CENPF, MIDN, EPHA4, NPEPPS, TMTC3, RBPMS, SNCA, FNBP1L, DMAC2, LBH, CPVL, DHTKD1, CDKAL1, CAAP1, RPL13A, STK38, DUSP6, DSTYK, SMC3, LAS1L, EIPR1, TCIM, ACSM3, PRPS1, SAAL1, MLLT11, HSPE1, RPL19, ATP5F1C, CLSPN, ITGA2, PCDH7, MITF, NOTCH2, CD83, BRCA1, HLA-DQB1, LAMA4, CYSTM1, RAB3IP, AIG1, DPP4, HOXB4, ATP1B1, RPL18A, MAL2, H2AZ1, HOXB5, HOXB6, KITLG, WLS, ANKRD37, CD63, ASPM, S100A10, RALBP1, TMPO, LRATD2, CNOT11, LAMA1, DPYSL4, CNDP2, RIDA, WDR83OS, CSTPP1, ATP6V0E2, ATP5ME, MYL6, GINS2, UBE2C, NUDT22, ENO1, MCCC1, ANKS1A, PRKAA2, TMEM59, C1orf54, RRM2, DYNLRB1, WDR91, NDUFA5, RPS20, G6PD, SNAI2, SRSF5, PTRH2, OLA1, SMUG1, IPO8, RAB38, USP39, RPS27A, CAPN1, PCOLCE, SLC39A1, TMEM52B, PPAT, BTBD7, DNAJC9, CEP78, RCC2, WARS2, KCTD1, DCXR, CDKN2AIP, HMGA2, DNAJC19, MKI67, COL9A2, RAB9A, TUBA1C, FGD4, PSAT1, FAM171A1, POU3F3, CLU, DMKN, IL17RD, MTURN, DRAM2, MGLL, HOOK2, UQCRH, RPL30, COX7C, CDCA4, SPATC1L, MYL9, AFG3L2, DNAJC2, EVA1A, CCDC34, SAV1, WDR18, MAPKAPK3, TRPT1, KLHL23, MARVELD2, BID, TMEM125, CASP6, ATP6V0B, GSKIP, TSPAN3, TPGS2, TMEM123, BLNK, BCL11A, GJC1, CYYR1, RPL18, CCDC167, NPHP1, MAZ, HSPH1, RPL4, MPC2, BAG6, CLDN5, SOX9, HOXD8, IMPA2, PPID, FAM111A, RPS21, LRRC49, TSPAN8, NR2F2, COL2A1, PNKD, FAM162A, NPC2, RPS3, MYL12B, UGT8, TOP2A, RBM7, RPL31, HDAC8, FRMD4A, KRT18, TPM1, SDHAF3, VAV3, H3-3B, LYPD1, IPO5, CACYBP, PRCP, TP53I3, PEBP1, TPX2, ARSL, FKBP2, RPL9, SYTL2, SOX11, EPS8, NR2F1, GNAI1, UGDH, PUF60, WFDC2, ITM2B, SELENOF, SYS1, BNIP3, FAM111B, TP53, AKR1A1, JMJD6, FLRT3, IRF2BP2, CENPM, SEC13, SLC25A5, CDKL2, C12orf75, EIF3H, TRPS1, SON, GSPT2, PDGFA, SLC25A39, IGF2BP3, ROCK2, IVNS1ABP, ITGB8, VAPB, GOT1, ROBO2, FAM177A1, FAM110B, FAM107B, ATG5, RBP1, TFAP2A, HLA-DMB, TNFRSF1A, INTS13, RPS9, TACSTD2, RPS19BP1, HEBP2, HMGB2, LSM7, PTPN3, EGFL7, CCN1, FUNDC1, MAD2L1, HMGA1
